Gene lists read by software from the paper's tables and supplementary files (Rummagene). Names were converted to human gene symbols, whatever the organism studied; row order is not kept.

Genes (54): CARMIL1, ALDH5A1, PRICKLE1, SENP7, DNER, EIF2A, DNAJC28, SLC27A2, TMEM135, LSM6, TJP2, NAALADL1, RPL27, ACADSB, EIF3H, GPATCH11, GSTM2, RPL17, OLFML1, DDIT3, NCOA4, ANGPTL2, FADS3, SRD5A1, PLAAT3, RPS18, NET1, MED12L, SLC37A2, CCDC38, DHCR7, SQLE, DOP1B, GHDC, FADS2, MAPK1, KCTD18, NREP, SREBF2, BCKDHB, URI1, PDK1, WASL, ROBO2, CENPM, UBE2D2, SYNE2, RBP1, ITGB4, CD8B, GDA, GDPGP1, HMGCS1, TDRP
Column: 12864_2019_6270_MOESM6_ESM.xlsx-Sheet1-Unnamed_1
Caption: 21 (D-bulls_muscle) genes in muscle, while H-steers_liver, H-heifers_blood, H-heifers_liver, and H-steers_blood datasets had 8, **6**  Additional file 6: Table S5. Genes significantly associated at p < 0.001 with RFI

Genes (21): PTX3, MFSD1, SLC8B1, RPL6, CPEB4, ERGIC1, TPCN1, ATP6V0E1, STC2, ASAH2, SOX17, PAPSS2, LHX5, NEURL1B, A1CF, BOD1, OAS2, PTPN11, RPL26L1, SGMS1, DTX1
Column: 12864_2019_Article_6270.nxml--Genomic_region_1_Mb

Genes (32): GPATCH11, CD8B, DDIT3, ALDH5A1, ACADSB, ITGB4, NET1, SQLE, EIF3H, BCKDHB, CCDC38, PLAAT3, URI1, DNER, EIF2A, HMGCS1, UBE2D2, DHCR7, NCOA4, TMEM135, GSTM2, RBP1, CENPM, NREP, ROBO2, PRICKLE1, ANGPTL2, GHDC, OLFML1, TDRP, GDPGP1, NAALADL1
Column: 12864_2019_Article_6270.nxml--Symbol

Genes (37): MINPP1, SDS, VEPH1, ERGIC1, NKX2-5, PLBD2, RPL6, A1CF, SGMS1, STC2, RPL26L1, ATP6V0E1, ASAH2, DDX54, SDSL, RASAL1, RP1, BNIP1, LHX5, BOD1, DTX1, TPCN1, RITA1, XKR4, OAS2, PTX3, RPH3A, PTPN11, RSRC1, SOX17, CFAP73, PAPSS2, SLC8B1, SHOX2, DUSP1, DRC10, CREBRF
Column: 12864_2019_6270_MOESM5_ESM.xlsx-Sheet1-Unnamed_3
Caption: shown in Table 4 while the complete list is presented in the (Additional file **5**)  Additional file 5: Table S4. Information of the genes located near the significant SNPs

Paper: PMC6898931
